Gene lists read by software from the paper's tables and supplementary files (Rummagene). Names were converted to human gene symbols, whatever the organism studied; row order is not kept.

Genes (6): CCL7, CXCL10, CXCL8, IL5, IL6, IL6R
Column: bmjopen-2023-076142.draft_revisions.pdf-198-EOT_2hrs; bmjopen-2023-076142.draft_revisions.pdf-237-EOT_2hrs

Paper: PMC10946381
